Paper: PMC10232817
Source: Rummagene, which extracts columns of genes from supplementary tables. Genes are given as human symbols even where the study used another organism, and not in the table's order.

Column: Table_2.pdf-0-Gene_Symbol
Caption: identify MRDEGs, all DEGs with logFC>0.5 and p < 0.05 were intersected with MRGs (**Supplementary Table S2**)  Click here for additional data file
Genes (95): ABCE1 AMBRA1 ARFIP2 ATG12 ATG13 ATG14 ATG4A ATG4B ATG4D ATG5 ATG7 ATG9A BCL2L1 BCL2L13 BECN1 BNIP3 BNIP3L CALCOCO2 CERS1 CHUK CISD1 CLEC16A CNOT4 CSNK2A1 CSNK2A2 DNM1L FBXO7 FKBP8 FUNDC1 GABARAP GABARAPL2 GBA1 HDAC6 HTRA2 HUWE1 LRBA LRRK2 MAP1LC3A MAP1LC3B MAP1LC3B2 MFF MFN1 MFN2 MON1A MTARC2 MTX1 MUL1 NBR1 OPA1 OPTN PELO PGAM5 PHB1 PHB2 PI4KB PINK1 PRKAA1 PRKN PTRH2 RAB7A RHOT1 RIMOC1 RNF41 RPS27A SESN2 SIRT1 SLC25A4 SLC25A5 SNCA SPATA18 SPATA33 SQSTM1 TAFAZZIN TBK1 TDRKH TIGAR TOMM20 TOMM22 TOMM40 TOMM7 TOMM70 TP53 UBA52 UBB UBC UBE2L3 ULK1 USP15 USP30 VCP VDAC1 VDAC2 VPS13C VPS13D WIPI1

Column: Table_2.pdf-1-FIS1
Caption: identify MRDEGs, all DEGs with logFC>0.5 and p < 0.05 were intersected with MRGs (**Supplementary Table S2**)  Click here for additional data file
Genes (96): APP ATAD3A ATG16L1 ATG2B ATG4C ATM ATP1B1 BAG5 BAG6 BCAS3 BCL2 BET1 BLOC1S1 CAV1 CDC37 CHCHD3 CSNK2B EPHA2 FADS2 FANCC FOXO3 GABARAPL1 GDAP1 GPD2 HIF1A HK2 HSPA8 HSPD1 HTT IMMT ITCH KRT15 LRPPRC MAP1LC3C MAP2K1 MAPK1 MAPK14 MARCHF5 MAVS MCL1 MDH1 MIEF1 MST1 MTERF3 MTOR MTX2 NFE2L2 NIPSNAP1 NIPSNAP2 NLRP3 NME4 NR4A1 OCIAD1 OGT PARL PEX13 PHAF1 PI4K2A PLSCR1 PTEN RETREG1 RMC1 RNF121 RNF31 SAMM50 SHC1 SIRT3 SLC12A4 SLC12A6 SRC STEAP3 STK4 STOM STX10 STX17 TBC1D15 TBC1D5 TCHP TFE3 TFEB TGFB1 TOM1 TOMM5 TOMM6 TSC2 TSPO UBE2G2 UBXN1 UQCRC2 USP33 USP36 USP8 VAPA VDAC3 WDR26 ZFYVE16

Column: Table_2.pdf-2-VPS35
Caption: identify MRDEGs, all DEGs with logFC>0.5 and p < 0.05 were intersected with MRGs (**Supplementary Table S2**)  Click here for additional data file
Genes (92): ADAM17 AKAP1 AKT1 ALB AMFR ANO6 ARIH2 ARL6IP5 ARMCX3 ATAD3B ATG2A ATP5IF1 ATP6V1G1 BAG4 BAK1 BAX BBC3 BIRC2 BST2 CCZ1B CHMP2A CKAP4 EEF1A1 EMC1 ESYT1 FBXW7 FLOT2 FLT3 FTMT FUS GAK GAPDH GDI2 GOSR1 HCCS HK1 HMGB1 HRAS HSPA1A HSPA1L HSPA9 IGF1 KRAS LMAN1 LPCAT3 MAP2K2 MAP2K3 MCU MON2 MRPS2 MYH9 NDUFA10 NDUFV1 NRF1 OSBPL5 PPARGC1A PRCC PRKAA2 PRKCD PRPF8 RB1CC1 RCAN1 RDH13 REEP5 RIPK1 RMDN3 SCO2 SEC22B SH3GLB1 SIAH1 SIAH3 SNX3 SPG21 SPTAN1 SREBF2 STOML2 TAX1BP1 TBC1D17 TFRC TIMM23 TIMM44 TRAP1 TUFM TXN UBE2D2 UBXN6 UQCRC1 USP35 VIM WDR45 WIPI2 ZFYVE1

Column: Table_2.pdf-3-MSRB2
Caption: identify MRDEGs, all DEGs with logFC>0.5 and p < 0.05 were intersected with MRGs (**Supplementary Table S2**)  Click here for additional data file
Genes (93): A1BG A2M ABCC1 ACTB ADH5 AJUBA APAF1 ARIH1 ATP6V1A AURKA BCAP31 C9orf72 CAMKK2 CCZ1 CD55 CDKN2A CHDH CPT1A CREB1 CYCS DBN1 DCD DCN DDRGK1 DISC1 DNAJB2 DPYSL5 DSG2 DSP DST DUSP1 EIF2AK2 EIF3C FBP1 FUT8 GADD45GIP1 HDGF HNRNPD HNRNPDL HSPA4 IAPP IGF2R IL24 IL25 IL33 ITGA6 ITPR3 JUP KEAP1 LAMP2 LDHA LMO7 MAPK10 MAPK3 MAPK9 MON1B MTCH2 MTFR1 NEXN NPC1 NUP155 PDE2A PFAS PLEC PSMB8 RAB10 RAB1B RAB5A RAI14 RIGI RUVBL1 SEC23A SEC61B SH3GLB2 SLC25A24 SLC25A46 SLC3A2 SPECC1 SPTBN1 SPTBN2 TARDBP TRAF6 TRIM25 TRPV4 TUBA1C UBE2D1 UBE2N USP14 UXS1 VAPB VPS13A VPS29 YWHAE

Column: Table_2.pdf-4-ENO1
Caption: identify MRDEGs, all DEGs with logFC>0.5 and p < 0.05 were intersected with MRGs (**Supplementary Table S2**)  Click here for additional data file
Genes (97): ABCB10 ABCC5 ACSL4 ACSL5 ACTBL2 APEX1 ATG3 ATP12A ATP9B B3GAT3 BAIAP2 CAV2 CCDC127 CDIPT CHMP5 COL11A1 CORO1C COX15 CYP20A1 DAZAP2 DDX39B E2F3 EMD EPS8 ERGIC1 FADS3 GALNT1 GHITM GLT8D1 GOLT1B HS2ST1 IRGM KIAA1671 KPNA5 MLF2 MTARC1 MTPAP MVB12B MYH2 MYO18A MYO5C NEFL NNT OIP5 ORMDL3 PACC1 PEDS1 PEX2 PIP4P2 PLEKHA1 PLSCR3 PPM1L PPP1R18 PRAF2 PRUNE2 RAD23B REEP4 RELL1 RILP RNF26 RPL28 RTN4 SARAF SDCBP SEC62 SFXN3 SIRT4 SLC25A20 SLC31A1 SLC35A3 SLC38A7 SLC75A1 SMARCAD1 STX16 STX8 TAOK2 TMBIM6 TMED1 TMED5 TMEM165 TMX3 TNRC6A TRAPPC12 TSG101 TTC1 TXNIP UCP1 VCAM1 VPS16 VPS28 VPS37C WDR24 WDR6 XBP1 YAP1 YWHAZ ZC3H7B

Column: Table_2.pdf-5-PIK3C3
Caption: identify MRDEGs, all DEGs with logFC>0.5 and p < 0.05 were intersected with MRGs (**Supplementary Table S2**)  Click here for additional data file
Genes (97): ABCC4 ABCD3 ADAM22 AK2 ALDH3A2 APBB1 ATF6 ATP6AP1 ATP6AP2 ATP7A ATP7B BCAT2 BCL2L2 CALM2 CDC34 CLCN7 CPD CTNND1 CXADR CYP51A1 DGKE DHFR DIAPH2 DOCK8 ECE1 EFNB1 EIF2AK3 EPS15 EWSR1 FBXW11 FIG4 FURIN GBF1 GDI1 GGCX GLS GLUD1 GPHN GRN HLA-C HMOX2 ITGA5 ITGAV ITGB1 ITPR1 ITPR2 JAM3 LBR LNPEP LRP2 MAD2L1 MADD MAP3K7 MIF MYC NBEA NDUFA8 NDUFB10 NISCH NOTCH2 PAK2 PEX1 PI4KA PIK3R1 PIK3R2 PIK3R4 PIKFYVE PLD1 POMGNT1 POR PRKCI PRKD3 PTPN1 ROCK2 SCARB1 SCD SGPL1 SIRT5 SLC12A2 SLC12A7 SLC1A1 SLC26A2 SLC27A4 SLC29A1 SMAD2 SOAT1 STARD7 STIM1 SV2A TMPO TRPM7 TSC1 UCHL1 UGDH WFS1 WWOX YME1L1

Column: Table_2.pdf-6-OCLN
Caption: identify MRDEGs, all DEGs with logFC>0.5 and p < 0.05 were intersected with MRGs (**Supplementary Table S2**)  Click here for additional data file
Genes (97): AAAS AKAP12 ANKLE2 ARFGEF2 ATL1 ATP4A ATP6V1F BCKDHB CAMLG CAPNS1 CD9 CDC42BPA CHM CISD2 COG2 COG4 DOCK6 FAF1 FLCN FYCO1 GLE1 GOLGA2 GOPC GOSR2 HPS3 HSPA1B INF2 KIDINS220 KIF1A KTN1 LAMTOR2 LEMD3 LRIG1 LRIG2 LRP8 MBOAT7 MCAM MTMR4 NBAS NEO1 PCDH7 PDE8A PEX6 PIGK PIGT PKMYT1 PLEKHM1 PLXNA1 PPFIBP1 PPM1G PTPN13 PUM2 RAB11FIP5 RAB23 RAB5B RABGEF1 RALGAPA1 RNF14 RPS6KC1 RPTOR RTN3 SAR1B SCAP SCD5 SEC63 SH3BP4 SLC33A1 SLC35A2 SLC4A2 SLC4A7 SLC6A15 SLC7A2 SNAP23 STAM STT3B TACC1 THOP1 TMEM38B TMEM43 TOR1AIP1 TPD52 TRIP11 UBE2E3 UBE2J1 UBQLN1 UVRAG VAC14 VAMP2 VAMP7 VAMP8 VANGL1 VPS33A VPS33B VPS37A VRK2 VTI1B ZFYVE9

Column: Table_2.pdf-7-RRAGC
Caption: identify MRDEGs, all DEGs with logFC>0.5 and p < 0.05 were intersected with MRGs (**Supplementary Table S2**)  Click here for additional data file
Genes (97): ACBD3 ACBD5 ADGRL2 AKAP11 ANKS6 APBB2 ARFGEF1 ATF6B ATP9A BICD1 CDCA3 CDK5RAP1 CDK5RAP3 CDKAL1 CHML CLCC1 COG6 CTDSP2 DCTN4 DDX54 DHX29 DNAJC13 FAF2 FMN2 FNIP1 GIGYF2 GOLGA5 GORASP2 JPH1 KDELR1 KIAA0319L LAMTOR3 LRIG3 LYST MAPK15 MARVELD2 MTDH NETO2 OSBPL1A OSBPL8 OSBPL9 PEG3 PGRMC2 PIGS PPP1R15B PREB RASAL2 RETSAT RINT1 RRAGA RRBP1 RTN1 SAR1A SCAMP1 SCAMP3 SCFD1 SCYL3 SEC24A SEC24B SEMA4C SLC30A5 SLC30A6 SLC30A7 SLC38A2 SLC39A10 SNAPIN SNX1 SNX14 SNX2 SPG11 SRPRB STARD3 STIM2 STX5 STX6 STX7 STXBP5 SUN1 SUN2 SYNE2 SYNGR2 TMCO1 TMEM106B TMOD3 TMX1 TRAPPC2 TYW1 UBAP2L UBE2E2 USP32 VPS13B VPS26A VPS41 VPS45 YKT6 ZC3HAV1 ZW10

Column: Table_2.pdf-8-VIPAS39
Caption: identify MRDEGs, all DEGs with logFC>0.5 and p < 0.05 were intersected with MRGs (**Supplementary Table S2**)  Click here for additional data file
Genes (97): ACTR10 ANGEL1 ANKRD27 ANKRD46 ANKRD50 APPL2 ARFIP1 ARL8B ARMC10 ARMCX2 AUP1 B9D1 BET1L BLOC1S2 BNIP1 CCDC47 CHP1 COG3 CPNE8 DEF8 DENND4A DHRS7 DHX57 DMXL2 DNAJC1 ESYT2 FKBP15 FNDC3A FNIP2 GCC1 GOLGA3 GOLGA4 GOLGB1 GPRIN1 GRIPAP1 HEATR5B HS1BP3 KIF16B KXD1 LACTB2 LRCH4 MEGF8 MIOS MOSPD2 NECTIN2 NUP35 OSBPL11 PARP16 PDXDC1 PDZD8 PIGU PLEKHM2 RABAC1 RABGAP1 RABL3 RBSN RHBDD2 RUFY2 RUFY3 SACK1B SCIN SEC16A SGTA SNX11 SNX17 SNX19 SNX4 ST7 STBD1 STK11IP STX12 STX18 SYNJ2BP TAPT1 TBC1D22A TENM1 THAP11 TMED9 TMEM161A TMEM87A TMF1 TRIM13 UBXN4 USE1 VEZT VKORC1L1 VMA21 VMP1 VPS18 VPS26B VPS8 WDR41 WDR59 WDR81 YIPF3 ZDHHC13 ZFYVE27

Column: Table_2.pdf-9-DMXL1
Caption: identify MRDEGs, all DEGs with logFC>0.5 and p < 0.05 were intersected with MRGs (**Supplementary Table S2**)  Click here for additional data file
Genes (93): ALDH2 AR ARFGEF3 BLTP3A BORCS5 BORCS6 C19orf25 CCL2 CEMIP2 COA7 CTSK DENND4C DNAJC16 DOP1B EMC2 EMC3 EMC4 EMC7 EMC8 ENO2 EXD2 FAM135A FAM171A1 FANCA FZD5 GFAP GLUL GOT2 GPAT3 GPAT4 GPHRA GRAMD1A GSK3A HSPB1 IGH KAT2A KHNYN LAMTOR1 LAMTOR4 LNPK LRCH3 MACO1 MAPT MIGA1 MXRA7 MYO19 NDC1 NFKB1 NUP42 OSBPL10 PGK1 PLEKHM3 PPP3CA PRKACA PRR11 RAB29 RGP1 RHBDD3 RIC1 RNF103 RUNDC3B SCFD2 SEH1L SIRT2 SLC35E1 SMCR8 SNAP47 SNX29 SNX30 SRPRA TEX2 TEX264 TMED8 TMEM106C TMEM131 TMEM131L TMEM201 TMEM209 TMEM214 TOR1AIP2 TRABD TYW1B UBXN8 VPS26C VPS35L WASHC1 WASHC2A WASHC2C WASHC3 WASHC4 WASHC5 WDR7 WDR91

Column: Table_2.pdf-10-PDHA1
Caption: identify MRDEGs, all DEGs with logFC>0.5 and p < 0.05 were intersected with MRGs (**Supplementary Table S2**)  Click here for additional data file
Genes (96): ACIN1 ACTL6A ADRB2 ANXA5 ATP1B2 C5 CHST3 CKB CLN5 CLUH CNP CORO1A CRNKL1 CYB5R1 DOCK3 DRAM1 E2F1 EIF2S1 EMC6 FABP1 FANCL FCGR3B FGF14 GABRA5 GDF5 GPM6A HSP90AA1 ISG15 KCNK3 KCNQ1 KRT6A LEPR LRRC17 MAP2K5 MAP2K7 MAP3K12 MAPK11 MAPK8 MBD5 MDM2 MSTN MYH11 MYLK NAA10 NAA16 NAXE NDUFB9 NEFM NME2 NPEPPS NTHL1 NUP93 PDK1 PDK4 PFKP PIK3CA PLOD2 PNPO POLR3A PPM1K PRKD2 PRKG1 PSMB10 PSMB7 PSMD8 RNF34 SCN1A SLC17A9 SLC1A3 SLC1A4 SLC22A3 SLC35B3 SMURF1 SNPH SREBF1 STAT2 STK3 TCP1 TDP1 TEAD4 TRIM31 TUBA8 TXLNA U2AF1 U2AF2 UBD UBE2A UBE2D3 UBE2G1 UBE2J2 UBE2Z WBP11 WDR75 WSCD1 ZBTB17 ZDHHC8

Column: Table_2.pdf-11-NR2C2
Caption: identify MRDEGs, all DEGs with logFC>0.5 and p < 0.05 were intersected with MRGs (**Supplementary Table S2**)  Click here for additional data file
Genes (96): ACKR3 ACTRT1 ADAMTS7 AKR1E2 ALKBH5 ALPK1 ASB2 BAG3 BAP1 BOC C1orf210 CALCB CAPS CD163L1 CD93 CHAF1B CLDN7 CLINT1 CLVS1 COX8A COXFA4L2 CPA3 CSPG5 DKKL1 DNAAF2 DPF3 DZANK1 EVA1B FAM13B FANCF FGF7 FGFBP1 FXR2 GMIP HAPLN1 HCAR1 HILPDA HPR HSF2BP HSP90AB1 IHO1 IPPK ITGAX ITPKC KIAA1549L KRCC1 KRT73 LARP1B LENG9 LMCD1 LSM4 MAP1A MEX3C MRPS10 MTSS1 MYOM1 NRG1 OBSCN OMA1 P2RX5 PEX3 PGK2 PHYHIP RAC2 RBIS RBM18 REEP2 REP15 RFWD3 RIMS3 SAE1 SERPINB10 SFRP4 SLC25A19 SLC35C1 SLC37A4 SLCO1A2 SMAD4 SNRPB2 SNRPD1 SNRPF SNTG1 SRSF4 SUPT3H TEX38 TMEM203 TMEM39A TMEM39B TNIK TREM1 TUBB YIPF1 ZCCHC17 ZNF189 ZNF593 ZNF681

Column: Table_2.pdf-12-ALAS2
Caption: identify MRDEGs, all DEGs with logFC>0.5 and p < 0.05 were intersected with MRGs (**Supplementary Table S2**)  Click here for additional data file
Genes (92): ABLIM3 ACSM6 ACTG1 CANX CCT2 CDK2AP1 CDKL2 CETN1 CNOT7 COX6B1 DAAM2 DHX38 DNAJB6 DPH6 DTWD2 DUSP22 EIF2AK1 ELMOD1 EPHA3 FAM20B FOXL2NB FOXM1 GAS2 GLS2 GNE GPC1 GPHA2 GPR26 HEATR6 HES1 HHAT HNMT HPS4 IFNL3 IL13RA1 IL9R IMP3 KCNAB2 KCNH3 KCNN3 KDR KIAA0232 LEPROT LRPAP1 LRRC46 MICALL2 MIS18A MLLT3 MRGPRE MS4A4A MT-ND5 MUCL3 MYBPC1 MYLK3 NADSYN1 NAGA NBPF3 NF2 NKAP NLRP14 NMUR1 NR3C1 NTN4 OR13C4 OSCP1 P2RY4 PEMT PFKFB3 PLAGL2 PRDX6 PRELID3A RGS17 RHOU RNASE2 SATB1 SCRN1 SELENOI SLC25A36 SNIP1 STUB1 TDRD12 TGM2 TRPC5 TSGA13 TUBA1B UBL4B UBL5 UGCG ULK2 VPS11 WDR46 ZBED3

Column: Table_2.pdf-13-LONP1
Caption: identify MRDEGs, all DEGs with logFC>0.5 and p < 0.05 were intersected with MRGs (**Supplementary Table S2**)  Click here for additional data file
Genes (91): ABHD11 ACAA2 AIFM1 AK4 ALDH7A1 APLN APLNR APOE APOL1 APTX ATG101 CASP8 CCND1 CHD6 CHKB CLPB CLU CNTNAP4 COG1 CYC1 DIABLO DNAJA3 DNAJC3 EDC3 EDC4 EPG5 ERAL1 FOS GLRX5 HMOX1 HSPA2 HSPA6 IDH2 IDH3G IFIH1 IGFBP3 IKBKG IMMP1L IMMP2L IRF3 ITGB4 JMY KMO LGALS1 MAOA MGRN1 MIEF2 MMP2 MRPL13 MRPL28 MRPL3 MRPL35 MRPL37 MRPL41 MRPS7 MYCN MYO6 NBN NLRX1 NR4A3 OCIAD2 P2RX7 PACRG PACS2 PARP1 PDK2 PMPCA PMPCB POLRMT RACGAP1 RASD2 RBCK1 RPS6KB1 SCO1 SHARPIN SLC39A1 SNCAIP SSBP1 STK38 SUCLA2 SUCLG2 TMEM59 TMSB4X TNF TRAF2 TRPM2 UQCRFS1 USP4 UTRN XIAP ZNF185

Column: Table_2.pdf-14-MRPL49
Caption: identify MRDEGs, all DEGs with logFC>0.5 and p < 0.05 were intersected with MRGs (**Supplementary Table S2**)  Click here for additional data file
Genes (91): ABCB1 ABHD5 ABL1 ADRM1 ATP13A2 ATP1A1 ATP5F1A C1QBP CAD CALR CAPN1 CASP14 CCT3 CD44 CHCHD6 CISD3 CPT1C DDX17 DDX3X DDX5 DHX9 EIF4B ERCC8 FOXO1 HDAC3 HDHD5 HGH1 HNRNPA1 HNRNPA2B1 HNRNPA3 HNRNPC HNRNPF HNRNPH1 HNRNPK HNRNPM HNRNPR HNRNPU HSP90B1 HSPA5 HSPG2 IGF2BP1 IMPDH2 IRS4 LMNA LMNB1 MARCKS MATR3 MIGA2 NACA NPM1 NUPR1 PABPC1 PDIA4 PKM PPAN PRDX1 PRKCSH PSMA7 PSMB5 PSMC1 PSMD1 PSMD3 PTCD3 RHOT2 RPL12 RPL13 RPL22 RPL23A RPL7 RPN1 RPS14 RPS16 RPS6 RPS8 SART1 SFPQ SLC25A3 SNRNP200 SPC24 STING1 SYNCRIP TGM3 TMEM150B TNFRSF1A TUBB4B TUBB6 UBQLN2 USP19 WHAMM XRCC6 ZNF787

Column: Table_2.pdf-15-FASN
Caption: identify MRDEGs, all DEGs with logFC>0.5 and p < 0.05 were intersected with MRGs (**Supplementary Table S2**)  Click here for additional data file
Genes (97): ACTN4 AMOT ANXA2 ATG9B ATP2A2 ATP5F1C ATR BAG2 BRCA1 CA2 CA7 CACYBP CCT4 CCT6A CFL1 CIRBP CLPP CLTC CTSD DNAJA1 DYNC1H1 EPRS1 ERCC6 FAM131B H1-0 H2AC18 H3C1 H3C10 H3C11 H3C12 H3C2 H3C3 H3C4 H3C6 H3C7 H3C8 HDLBP HNRNPH2 HSD17B10 IL1B IST1 LRRFIP1 MAGED1 MCM2 MCM5 MCM7 MDH2 MTHFD1 NTPCR NUCLEOLIN PABPC3 PDIA6 PPARG PPP2R1A PPY PSMC2 PSMD2 PSMD4 RACK1 RBBP4 RBM14 RBM39 RCN2 RPL10 RPL11 RPL14 RPL17 RPL21 RPL26L1 RPL6 RPL7A RPL8 RPLP0 RPS15A RPS18 RPS2 RPS20 RPS25 RPS3 RPS3A RPSA RUVBL2 SCN5A SERBP1 SET SF3B3 SLC25A1 SLC25A13 SLC6A1 SNAP29 SNRPB SON SRSF7 STK32A TLR9 TMEM11 TP53INP1

Column: Table_2.pdf-16-COL1A1
Caption: identify MRDEGs, all DEGs with logFC>0.5 and p < 0.05 were intersected with MRGs (**Supplementary Table S2**)  Click here for additional data file
Genes (97): ACACA ACLY ACTA2 ACTG2 AFG3L2 AHCY AKR1B1 ALDOA ARAF ARF1 ARHGDIA ASNS ATIC ATP2B3 C4A C4B CALM1 CCT5 CHD4 CHGA CSTA CTPS1 CUX1 DDX41 DDX6 DLAT EEF1A2 EEF2 EIF4A1 EPAS1 EZR FKBP4 FLNA FLNB FLNC GANAB GJB1 GMPS GPI GSN HADHA HADHB HAND2 HYOU1 IGF2BP2 IL6 IL6R IRAK1 LDHB MCM3 MCM4 MSH6 MSN MTNR1B MYH10 NDUFS1 NDUFS2 NDUFS3 NME1 NONO NUMA1 P4HB PABPN1 PARK7 PCCA PCCB PCK2 PFN1 PKP2 PPIA PPIB PRDX2 PRKDC PRMT5 PRSS1 PSAT1 PSMA6 PSMB1 RANBP2 RDX RPL5 RPS19 SDHA SF3B1 SMC1A SMC3 TKT TPI1 TPM1 TPM3 TUBA4A TUBB1 TUBB4A UBA1 VCL YWHAG YWHAQ

Column: Table_2.pdf-17-RPL18
Caption: identify MRDEGs, all DEGs with logFC>0.5 and p < 0.05 were intersected with MRGs (**Supplementary Table S2**)  Click here for additional data file
Genes (97): AGK AGPS ANXA6 ARCN1 ASPSCR1 ATP2B1 ATRIP BCLAF1 CALU CBX1 CBX3 CCT7 CDSN CEP55 CHGB CLPX CTTN DBT DGKZ DIS3 DROSHA DSG1 DYNC1I2 EFTUD2 EIF3A EIF4A3 ELAVL1 FABP5 FANCG FARSB FLG FXR1 GART GCNT2 IARS2 IGF2BP3 IQGAP1 KHDRBS1 KHSRP KIF1C LARP7 LMNB2 MARK2 MCCC2 MCM6 MRPS22 MRPS28 MYO1C NDUFS4 NPC2 NUP210 PA2G4 PABPC4 PAICS PCM1 PDCD6IP PLS3 PPP1R12A PRP4K PRPF6 PSMA1 PSMA2 PSMA3 PSMA4 PSMA5 PSMB2 PSMB3 PSMB6 PSMC5 RAN RBBP7 RBM8A RBMX RFC4 RNPEP RPL19 RPL26 RPL27 RPL27A RPL35 RPL4 RPL9 RPN2 RPS7 RPS9 S100A8 S100A9 SF3B2 SLC1A5 SLC25A11 SSB STIP1 TACC3 TRIM28 TRIM32 TRPC4 ZYX

Column: Table_2.pdf-18-SMC4
Caption: identify MRDEGs, all DEGs with logFC>0.5 and p < 0.05 were intersected with MRGs (**Supplementary Table S2**)  Click here for additional data file
Genes (97): ACSL3 AHNAK AMY2B APOO ATXN2L CALML3 CCT8 CDC40 CEBPZ CGN CILP2 COX6A2 CSE1L DAP3 DDX21 DDX47 DHX15 DHX16 DHX8 DNAJC7 DSC1 ECD EEF1G EIF3B EIF3L EIF5B FHOD1 FLG2 FUBP1 GAN GATAD2A GGCT GSPT1 HNRNPH3 HNRNPL IFT74 ILF3 INA KARS1 KCTD3 KLHL9 LARP1 LARS1 LCN1 LIMA1 MAGED2 MARCKSL1 MOV10 MPRIP MRE11 MRPL12 MRPS23 MTA2 MTCH1 MYL12A MYO1B NPLOC4 PFN2 PIP RAB5C RALY RBM15 RPL24 RPL29 S100A7 SARM1 SF3A1 SFXN1 SHROOM3 SND1 SPAG9 SPECC1L SRP68 SRP72 SRRM1 SRSF1 SRSF2 SRSF3 SRSF9 ST13 SUPT16H TBC1D9 TCF25 THRAP3 TLN1 TPM4 UBA5 UBE2O UBE2V1 UBE4B UCHL5 UFM1 UFSP2 VGF YBX1 YBX3 ZC3H14

Column: Table_2.pdf-19-COL5A3
Caption: identify MRDEGs, all DEGs with logFC>0.5 and p < 0.05 were intersected with MRGs (**Supplementary Table S2**)  Click here for additional data file
Genes (95): APOOL ARMC1 ATP5MF ATP5PO C1orf35 CALML5 CASC3 DNAJC11 EPPK1 FBXL2 FUBP3 FUNDC2 GARS1 GCN1 GSDMA H1-2 H1-3 H1-4 H2AC1 H2AC11 H2AC12 H2AC14 H2AC20 H2AC25 H2AC4 H2AC6 H2AC7 H2AJ H2BC11 H2BC12 H2BC13 H2BC14 H2BC15 H2BC17 H2BC18 H2BC21 H2BC26 H2BC3 H2BC5 H2BC9 H4C1 H4C11 HNRNPCL1 HSDL2 HTATSF1 IARS1 IRF2BP2 LGALS7 LIMCH1 LUZP1 MAGEE1 MICOS13 MISP MRPS15 MRPS18B MRPS27 MRPS31 MTFR2 NCDN NKTR NOP2 NUFIP2 PABPC1L PIWIL3 PLD6 PNN PPFIA3 PRPF19 PRPF40A PRRC2C RARS1 RBM25 RBM27 SBSN SEMG1 SEPTIN9 SHKBP1 SMPDL3B SRRM2 SUGP2 TIMD4 TUBA3D U2SURP UBAP2 UFC1 UFL1 VARS1 VAT1 WRNIP1 ZC3H13 ZC3H15 ZC3H3 ZNF326 ZNF746 ZNF804B

Column: Table_2.pdf-20-RADX
Caption: identify MRDEGs, all DEGs with logFC>0.5 and p < 0.05 were intersected with MRGs (**Supplementary Table S2**)  Click here for additional data file
Genes (89): ACO2 ACTA1 ACVR1 ACVR2B AKT2 AKT3 BAD BCKDK BIRC5 BLK BUB1 BUB1B CASP3 CASQ2 CAT CDK10 CSNK1E CYB5R3 EGFR EIF4A2 EIF4G1 EPHB2 EPHB3 EPHB4 ERBB2 FGF10 FGFR1 FGFR2 FN1 GSK3B H2BC12L HADH HDAC5 HMGCS2 IKBKB IL10 IL4 KLF4 KRT18 LIMK1 LIMK2 MAP2K6 MARK3 MEF2D MET MITF MMP13 MMP8 MUTYH NEDD4 NFIA NOS3 NUMB PAFAH1B1 PALM2AKAP2 PDE4D PDGFB PHGDH PIM1 PLA2G6 PLD2 PPP1CB PRKAB1 PRKAB2 PRKACB PRKCA PRKCB PRKCG PRMT1 RALA RET RFC1 RORB RPS6KA3 S100B SHMT1 SHMT2 SLC18A2 SNAP25 SOD2 SPRY2 STAT6 TAB2 TEC TERB1 TP73 TUBB2A TUBG1 UROD

Column: Table_2.pdf-21-NEK1
Caption: identify MRDEGs, all DEGs with logFC>0.5 and p < 0.05 were intersected with MRGs (**Supplementary Table S2**)  Click here for additional data file
Genes (97): ACSL1 ACTC1 AIMP1 ASPH BANF1 CAMK1 CAPN5 CCBE1 CCNE2 CDC20 CDK14 CHMP2B CHMP4B CLN8 CLOCK CNOT1 COLEC12 CPAP CUL1 CXCL12 CYB5B EEF1D ENDOG FARSA FBL FGF13 FMOD FOXO4 GNL3 GPAM GRK6 HAX1 HMGB2 IFT88 IL7 INPP5K KCNAB1 KPNB1 LGALS3BP MAK MAOB MAPRE2 MDK MEST MGST2 MNDA NANS NDE1 NOP56 NPHP1 PAK6 PARP2 PCBP1 PCBP2 PIAS2 PIM2 PLP1 PRPF31 PSMB4 PSMC3 PSMC4 PSMD11 PSMD12 PSMD14 PSMD7 PSMD9 PSME1 PSME3 PTPRN PUF60 PYCARD QKI RAD23A RALB RBX1 RCC1 RECQL4 RPL10A RPL15 RPS12 RPS24 RPS26 RPS27 SAMHD1 SDCCAG8 SKP1 SLC25A6 SMOC2 TANK TECR TFAM TLE3 TOLLIP TRIB3 USF1 USH1C USP10

Column: Table_2.pdf-22-SMARCD1
Caption: identify MRDEGs, all DEGs with logFC>0.5 and p < 0.05 were intersected with MRGs (**Supplementary Table S2**)  Click here for additional data file
Genes (97): AATF ABCF2 ABCF3 ACOT8 ACSM3 AK8 ALKBH3 ANGPTL7 APOBEC3C ATF5 BOK CCDC88C CCN2 CHCHD10 CHCHD2 CHMP3 CPEB4 CTNNBL1 CXCL9 DDX10 DHRS2 DNAJA2 DRAP1 GEMIN2 GGA2 GLCE GLRX2 GNLY GORAB GPER1 GPM6B HMG20A HNRNPAB ILKAP KHDRBS3 KIFC1 KIFC3 KRT6C LYAR MBNL1 MPG MPP3 MPZL1 MYBBP1A MYO9A MYOG NAT10 NDRG2 NEDD8 NFIC NOP58 NVL OSTF1 PIEZO1 PNOC PRAME PRICKLE2 PSMC6 PSMD10 PSMD13 PSMD5 PSMD6 PSME2 PSMF1 RAB32 RAB35 REEP3 RGS1 RNF20 RPL23 RPL30 RPL37A RPL3L RPS11 RSL24D1 SACS SCARA5 SLC25A26 SNRPA SRM SRPK3 SUMO2 TBPL1 TECRL TGIF2 TMED10 TMOD2 TMPRSS5 TOM1L2 TRIM44 TSLP UBE2E1 UBE2M UBR5 VRK3 WDR77 ZNF462

Column: Table_2.pdf-23-GBP2
Caption: identify MRDEGs, all DEGs with logFC>0.5 and p < 0.05 were intersected with MRGs (**Supplementary Table S2**)  Click here for additional data file
Genes (97): AFDN AKIRIN2 AMOTL2 ANP32E APOBEC4 ATAT1 BRIX1 CEP112 CILK1 CKAP2 CLIP3 COXFA4L3 DHX40 DNAJB12 DNAJC30 DOHH FCF1 FYTTD1 GET4 GLIPR2 GNL2 GPKOW H3-3B HEATR3 HMG20B INTS7 IPO9 KIAA1586 KIF12 LETMD1 LRRC20 LRRC8E MAP1S MED22 MED27 MRPL18 MRPL21 MRPL27 MRPS14 MT-ND4 MTIF3 MTUS1 NKD2 NUDT16L1 ODF2L OLFML2A ORC3 PAAF1 PCBD2 PDCD7 PDE12 PHLDA1 PIGY PLP2 PNO1 PNRC2 POLDIP2 POLR2K PPHLN1 PPP1R17 PPP1R21 RBM23 RGS22 RPL22L1 RPL36A RPS19BP1 RRP1 RRP12 RRP15 S100A13 S100A16 SEC16B SLAIN1 SNX33 SPATA4 SPCS2 SPDYA SRCIN1 SRSF10 STYX TAF9B TBKBP1 TC2N TEX10 TMEM107 TMEM147 TMEM237 UXT WDR18 XRN1 YIPF6 YPEL5 ZBTB44 ZFYVE21 ZMYM5 ZNF558 ZNF574

Column: Table_2.pdf-24-LTV1
Caption: identify MRDEGs, all DEGs with logFC>0.5 and p < 0.05 were intersected with MRGs (**Supplementary Table S2**)  Click here for additional data file
Genes (52): AKAP14 AKAP19 ASPHD1 C11orf16 C1orf105 C1orf115 C22orf31 CCDC186 CCDC60 CFAP300 CLHC1 CMTR2 DNAH14 ERG28 ERICH2 GMCL2 H2AZ2 HPF1 INKA2 JADE2 KCTD14 MIS18BP1 MOB3A MOB3C MRM3 MRPL52 MT-ND1 OR14K1 PGAP4 PRRC2B PUSL1 RAB39A RBM33 RWDD4 SELENOK SFR1 SLC7A6OS SREK1IP1 SS18L2 TENT5D TEX29 THAP7 TMEM120A TMEM128 TMEM134 TMEM14A TSBP1 ZC2HC1C ZKSCAN8 ZNF684 ZNF688 ZUP1

Column: Table_3.pdf-0-Gene_Symbol; Table_4.pdf-0-Gene
Caption: illustrated in the Venn diagram in Figure 3B. Specific gene information is presented in **Supplementary Table S3**  Click here for additional data file
Genes (53): ACTR10 APOO C1QBP CD44 CHST3 CPA3 DAP3 DHX57 DLAT DNAJC3 EPHA2 FGF13 FOXO4 GDAP1 GLRX5 HILPDA INF2 ITGA5 ITGAX ITGB4 KCNAB1 KIFC3 MDH1 MON1B MRPS15 MRPS28 MSTN MTX2 MYC NDE1 NDUFS4 NETO2 NNT NOS3 NUP93 NUPR1 PCCB PDE12 PFN2 PNOC PPARG PSMA3 RAB23 RCN2 SLC12A7 SLC1A5 SLC35E1 SUCLA2 TFEB TMEM14A UQCRC1 VPS33A ZNF787

Column: Table_4.pdf-0-Unnamed_1
Caption: analyzed using the R package RCircos, and their chromosome mappings were displayed (Figure 3D; **Supplementary Table S4**)  Click here for additional data file
Genes (7): APOO DHX57 DLAT KIFC3 MTX2 PCCB PFN2

Column: Table_4.pdf-0-Unnamed_2
Caption: analyzed using the R package RCircos, and their chromosome mappings were displayed (Figure 3D; **Supplementary Table S4**)  Click here for additional data file
Genes (22): ACTR10 C1QBP CHST3 EPHA2 GDAP1 INF2 ITGA5 ITGB4 KCNAB1 MON1B MRPS28 NDUFS4 NETO2 NNT PDE12 RCN2 SLC12A7 SLC1A5 SLC35E1 TFEB TMEM14A VPS33A

Column: Table_4.pdf-0-Unnamed_3
Caption: analyzed using the R package RCircos, and their chromosome mappings were displayed (Figure 3D; **Supplementary Table S4**)  Click here for additional data file
Genes (20): CD44 CPA3 DAP3 DNAJC3 FGF13 FOXO4 GLRX5 ITGAX MDH1 MSTN MYC NDE1 NOS3 NUP93 NUPR1 PSMA3 RAB23 SUCLA2 UQCRC1 ZNF787

Column: Table_4.pdf-0-Unnamed_5
Caption: analyzed using the R package RCircos, and their chromosome mappings were displayed (Figure 3D; **Supplementary Table S4**)  Click here for additional data file
Genes (45): ACTR10 APOO C1QBP CD44 CHST3 DAP3 DHX57 DLAT DNAJC3 EPHA2 FGF13 FOXO4 GDAP1 GLRX5 INF2 ITGA5 ITGB4 KCNAB1 KIFC3 MDH1 MON1B MRPS28 MSTN MTX2 NDE1 NDUFS4 NETO2 NNT NOS3 NUP93 NUPR1 PCCB PDE12 PFN2 RAB23 RCN2 SLC12A7 SLC1A5 SLC35E1 SUCLA2 TFEB TMEM14A UQCRC1 VPS33A ZNF787

Column: Table_4.pdf-0-Unnamed_7
Caption: analyzed using the R package RCircos, and their chromosome mappings were displayed (Figure 3D; **Supplementary Table S4**)  Click here for additional data file
Genes (18): APOO CD44 CPA3 DHX57 DNAJC3 FUT1 ITGA5 ITGAX KIFC3 MON1B MYC NNT NUP93 PDE12 PNOC RAB23 VPS33A ZNF787

Column: Table_4.pdf-0-Unnamed_8
Caption: analyzed using the R package RCircos, and their chromosome mappings were displayed (Figure 3D; **Supplementary Table S4**)  Click here for additional data file
Genes (36): ACTR10 APOO C1QBP CD44 DAP3 DLAT EPHA2 FGF13 FOXO4 GDAP1 GLRX5 INF2 ITGA5 ITGAX ITGB4 MDH1 MON1B MRPS15 MRPS28 MSTN MTX2 MYC NDE1 NDUFS4 NNT NOS3 PCCB PDE12 PFN2 PPARG PSMA3 RCN2 SLC1A5 SUCLA2 UQCRC1 VPS33A

Column: Table_4.pdf-0-Unnamed_9
Caption: analyzed using the R package RCircos, and their chromosome mappings were displayed (Figure 3D; **Supplementary Table S4**)  Click here for additional data file
Genes (6): CD44 DLAT ITGAX MYC PPARG SUCLA2
